Paper: PMC11627398 (part 4 of 4)
Gene lists read by software from the paper's tables and supplementary files (Rummagene). Names were converted to human gene symbols, whatever the organism studied; row order is not kept.

Column: pone.0315219.s012.xlsx-TF-TF
Genes (717): ZNF420, AEBP2, TRERF1, CSRNP1, PAX7, ZNF793, ZBTB12, ZNF655, SKIL, HSFX1, OSR1, ZBTB7A, DLX2, LHX2, HOXB4, TFAP2E, JRK, ZNF343, ZNF680, ZNF354C, ZNF443, ZNF7, PAX5, ZNF12, LMX1A, EMX1, FOXP1, PRDM12, FOXG1, NFIX, HSF2, PRDM15, ZNF597, TCF7L2, NKX2-8, ZNF510, ZNF506, ZNF354B, FLYWCH1, SEBOX, SKI, PPARA, SAFB2, ETS2, ZNF548, SIX5, TIGD3, TBPL1, ZNF212, REPIN1, ZNF202, CDX4, GSX1, ZNF43, LIN28A, MBD1, ZNF432, NFE2, ZNF540, ZNF532, ZNF234, ZFTA, ZKSCAN7, ZNF717, HSFY1, ZNF544, FOXO1, ZBTB26, SOX3, HSF4, ZNF251, CCDC17, ZNF551, MTERF3, GLIS2, ELK4, CEBPA, ASCL1, ZBTB25, PHF1, KLF15, ZNF561, ZNF700, NFATC1, RBAK, ZBTB6, ZNF571, NRL, TP73, TEAD3, ZNF256, REXO4, DNTTIP1, ZNF184, FOXP3, GPBP1, AKAP8, ZNF502, ZNF585B, HMX1, MLX, ZNF337, KMT2A, MESP1, ZNF438, BCL6, PHF21A, TCF12, CREB3L4, ADNP, ZNF217, ZKSCAN4, ZNF605, ZNF823, ATF7, KLF7, TSHZ1, PPARG, ELF3, SIM2, TMF1, PATZ1, ZSCAN16, TAL2, MYBL1, TCF7, SMAD4, KDM2B, PRRX2, MBNL2, JDP2, ZMAT1, SOX10, SOX13, ZBTB39, ZNF550, DMRTB1, IKZF2, CHCHD3, MAF, TSHZ2, PCGF2, ZNF384, ZFP3, ZNF22, NR2F1, YBX1, ZSCAN26, E2F4, ZNF319, GLYR1, ZNF875, NPAS4, ZNF302, MSX1, ZNF141, NKX3-1, NFATC3, ZBTB33, ZNF682, CENPB, HOXB3, ZNF430, ZNF235, BHLHE23, ZNF669, HMG20A, ZNF428, ARID2, ZNF460, ZBTB20, ZBTB9, ZNF701, SETBP1, ZBTB44, ZBTB7B, ZBED11, ZNF30, MEF2B, TEF, FLI1, MXD3, ZNF703, ZNF222, ZNF831, TBP, EEA1, ZNF678, IKZF1, ZNF488, ZSCAN21, TFCP2, HOXA7, EPAS1, ZNF354A, ZNF486, ZNF626, GLI4, ARID3A, ZNF621, ZBTB41, ZNF83, ZFX, SON, KAT7, ZNF581, MBD6, CREB5, ZNF789, STAT2, RARB, PROP1, ZNF416, ZNF563, ZNF277, ZNF677, TP63, ZNF564, ZNF320, POU3F1, HOXA3, ATOH1, OLIG3, HES2, POU5F2, PRDM14, ZNF516, ZNF436, NR2F2, SMAD1, ZNF347, CDC5L, ZNF429, MYCL, MXD1, ZNF639, ZBTB8B, SP140L, TIGD5, KLF4, ZBTB11, ZNF266, ZNF440, GBX1, ZNF133, KLF8, DLX6, ZNF195, GRHL3, DMRT3, TERF1, SHOX2, ZFHX2, ELK1, ZBTB14, SP100, HOXC8, JUNB, HMBOX1, NFYA, RHOXF1, HMG20B, ZNF260, HOXB2, HNF4A, NR1I2, ZNF91, BCL11A, ZNF264, ZNF587B, ZNF575, ZZZ3, ZNF451, NR3C1, ZNF85, ZNF33B, RHOXF2, ZNF10, ZNF383, ZNF689, ZNF226, HOXA6, ZXDB, BCL6B, ZFP1, STAT4, THAP7, RFX2, ZNF395, PBX4, GMEB1, FOXN2, ZNF180, PKNOX1, MLXIPL, SOHLH1, ZNF708, ZNF324, TRPS1, ZNF569, SCMH1, SPDEF, TGIF1, SIX2, ZBTB42, NR3C2, ALX4, TERF2, NFX1, PAX3, RREB1, PCGF6, SOX1, ZNF529, ZNF671, EBF1, ZNF211, ZNF589, NR1D2, ZHX1, ZNF573, ZNF786, PRDM8, ZNF627, PRMT3, ZNF512B, LEF1, NFE2L2, ZNF280C, IKZF5, ZNF146, ARID5B, ESR2, ZFP41, ZBTB2, ZNF764, RORA, TIGD1, BCL11B, ZNF512, MTERF4, MEOX1, SIX4, ZNF74, ZNF431, SATB1, MTERF2, ZNF41, HOXA10, ZIC5, ZIC4, ZNF644, ZNF45, ZNF782, ZNF765, ZSCAN30, HOXA11, NKRF, ETV5, HOXA13, TEAD2, ZNF227, ZNF101, ZBTB10, DBP, HLX, ZNF574, GTF3A, ZNF143, HOXD9, MEF2A, ELK3, SP7, ATF1, MBD2, DNMT1, ZNF567, SOX15, CSRNP3, THAP9, MIXL1, HMGA1, ZNF600, HOXA1, ZNF439, MECOM, ZNF558, GZF1, TP53, ZNF350, CIC, DMTF1, ZSCAN2, SOX8, SNAI1, L3MBTL1, PAX1, ZNF14, MZF1, ESR1, L3MBTL3, ZNF225, HMGN3, DLX3, SP4, ZNF3, ZNF385A, FOXJ3, SLC2A4RG, ZNF177, ZNF566, ZNF468, TIGD2, ZFHX4, HIF3A, HNF1A, MYOG, DEAF1, FOXE3, MECP2, ZNF182, ZNF706, NFYB, HHEX, SPIB, ZNF606, ZNF646, SCML4, BNC2, ZKSCAN8, FOXM1, ZFP90, RUNX2, TFE3, KLF2, ZFAT, ZNF419, PAX4, ZBTB34, BACH2, ZFP69, TGIF2, HMGA2, SOX12, CXXC5, ZNF519, ZNF514, POU2F2, CRX, ZNF136, LCORL, HIC2, ZNF280B, ZNF318, NEUROG1, EVX1, TBX4, ZNF552, POU5F1B, NR5A1, ZNF469, ZNF586, E2F6, PRRX1, BHLHE40, ZSCAN29, ZNF322, ZNF805, IKZF3, BBX, TSHZ3, EOMES, NFE2L3, ZNF385C, XPA, ZNF507, ZBTB5, KLF11, ZNF813, ZC3H8, FOXN3, TCF20, CBLL2, ZNF230, RFX1, ASH1L, ZNF780A, CHAMP1, TBX3, ZNF219, ZHX3, ZSCAN32, RFX7, SP8, ZNF223, TTF1, ZSCAN10, TBX10, ZBTB1, NR2E1, ZNF76, ZFP64, THAP4, ZNF331, ZNF32, NFATC4, KLF3, ST18, HIVEP2, HOXC12, PAX2, ZBTB24, ZNF57, ZNF559, GTF2B, ZNF485, ZNF362, ZNF92, ZNF683, CTCF, ZNF300, E2F3, ZNF274, RELA, ZNF697, RBPJ, NR4A1, BATF, MBD4, MYCN, CLOCK, SMYD3, ZSCAN18, ZNF281, ZFHX3, ZNF114, THAP11, ZNF500, STAT5B, ZNF766, LHX4, HEYL, FOXA2, ESRRG, CREBL2, ZBTB40, RUNX3, TCF4, ANHX, ZNF232, MAFB, CUX1, KCNIP3, KLF5, KLF12, ZBED3, E2F5, ZNF121, FOXC1, ZNF565, ZFP62, MAX, WIZ, IRF8, FERD3L, ZNF614, ZNF268, ZNF317, ZBED5, MAFG, BACH1, PBX2, SALL2, LBX1, ATMIN, ATF6, ZNF84, ZNF286A, ZNF16, MYC, MBD3, ZNF783, SMAD3, ETS1, GATAD2A, GSX2, ZNF792, MTERF1, MEF2D, KLF14, HNF1B, ZNF623, HSF5, ZNF837, SOHLH2, ZNF138, ZNF736, TBX21, ONECUT3, CREBZF, LTF, ZNF879, PURA, SMAD5, PPARD, ZNF175, SGSM2, ZNF296, EGR4, RFX5, GATA3, ZNF496, ZNF829, ZFP92, SETDB2, ZNF284, ASCL2, CREB3L2, HOXD8, SPI1, ZNF134, ZNF341, NPAS3, ZNF396, ZBTB4, ZBTB22, ARID5A, NR6A1, ZNF124, ZNF518B, POGK, ZNF664, ZNF75D, ZNF675, PRDM5, OVOL1, DACH1, POU2F3, ZNF326, NKX6-2, ZBED4, ETV3, ZNF382, NFATC2, FOXA3, KIN, CEBPD, PRDM1, ZNF329, ZBTB21, ZNF618, ZNF711, ATF6B, NACC2, CXXC4, MEF2C, ZHX2, PRR12, HOXC4, RAX2, EBF3, ZNF709, ZNF787, ZNF26, ZIK1, ZNF140, JUND, MSANTD4, MGA, CEBPB, ZNF397, ZIC1, ZNF444, ZNF404, ZNF785, ZNF77, PROX1, PLSCR1, SNAPC2, PEG3, ZXDA, IRX4, ZNF70, ZFP82, TFCP2L1, NR2C1, FOXK1, NR2C2, ZFP42, SRCAP, UBP1, MTF2, SNAPC5, ZNF511, MAZ, ZEB2, ZNF557, GLI3, TCF15, CDX2, IRF3, HIF1A, ZNF607, ZNF827, THRA, NANOG, CASZ1, ZNF275, REL, PA2G4, SOX2, MYT1, NFIL3, NFIB, ZNF615, ZNF304, ZNF467
